Paper: PMC13612246
Source: Rummagene, which extracts columns of genes from supplementary tables. Genes are given as human symbols even where the study used another organism, and not in the table's order.

Column: 41598_2026_58925_MOESM2_ESM.docx-0-Cytokine
Genes (5): IL17C, IL17D, IL17B, IL17A, IL17F
